Source: Rummagene, which extracts columns of genes from supplementary tables. Genes are given as human symbols even where the study used another organism, and not in the table's order.

Genes (2469): CISH, VSTM1, RDH12, SMARCD1, RPL13, DNER, CDC42, CFLAR, RUNX1, MEF2C, MARCHF8, MLEC, P4HA3, FRMD4A, CYB5A, PTPRN2, IRF2BP1, CEP63, CCL8, AFF3, MAP3K3, CLIP2, RILPL1, TFDP1, IRF2BPL, CCDC6, HINT3, ERAP1, ZNF804A, IGSF6, RUFY3, OPRM1, ENG, SIRPB2, ST6GALNAC2, FCAMR, ACAD8, SLC51A, DBNL, SPMIP2, RAB3C, MFSD2A, MYADM, KLF6, RRAGD, FCAR, MMP14, TNFRSF11A, PPTC7, MARCKS, UNC45A, KRT7, ST3GAL1, RALGDS, TRAK1, CD84, ANKRD22, FOS, FILIP1L, B4GALT6, SPTAN1, MRAS, ZBTB38, MGAT3, MARCO, TMEM163, RHOBTB3, WWOX, SEMA6B, GCG, EYA3, MYO1D, RNF145, DDX60L, MYEOV, FGD3, CD151, CD28, BLVRB, PRDM1, PDCD11, TSPAN18, NOPCHAP1, DDIT4, AGO1, OTUD7A, PRKAR1A, VRK2, NUBP1, DPF3, IL1R2, BCL2, TPST2, LBX2, TICAM1, GADL1, TMEM52B, P2RY14, CNPY1, DHX8, KCTD12, SPINT2, RBL1, PALLD, ABCA13, TNIP1, MAP4K4, TMEM127, PTPRJ, PSAP, GM2A, CNR2, DOCK8, SMG6, PDIA6, SLC16A5, RREB1, BMP10, LMO2, SYT17, MS4A4E, LYN, CRISPLD2, NRIP1, RHEX, MAN1A1, MACC1, PTGER2, PDE8A, UBXN2B, ZFAT, CPNE5, PIK3CG, IL7R, MANBA, FOXN3, FBXW2, PLD3, IER2, DOT1L, ERRFI1, SMIM3, USP32, FCER1G, CRACDL, SIGLEC10, MARCHF4, MS4A14, AFMID, ASCC1, PLGRKT, DAGLB, BMAL1, CCL18, FFAR2, ULK4, PAK4, GALNT14, COMMD6, CCR1, DRC8, COL16A1, UBAC2, RGS6, MPEG1, NBPF9, CPSF2, CSMD3, CXCR5, TGIF2-RAB5IF, PAK5, AKIRIN2, TEX2, SEMA4B, ANKRD29, METTL16, MSR1, CHST15, BST1, MERTK, LRRFIP1, CBS, NCOA4, UST, PDE7A, TRIM56, CRHR1, RDH11, DAP, CDK3, SMURF2, EVL, ZFP36L2, ANKRD66, HAS2, MPRIP, NDUFB3, PGD, MBNL2, TMEM135, PNRC1, MICU1, NMUR1, CCNL1, PABPC1, GLI3, CRTC3, USP12, YWHAQ, KIFBP, MOB3B, FGR, HECTD3, CHST1, FRAT2, GATD3, PLBD1, KANSL1, SLC2A3, SUCNR1, WRNIP1, SLC15A1, PBX1, LYRM1, ZNF512, MYC, CAPN3, SERPINB6, IGHMBP2, PRKCB, LSP1, CARD19, PAX8, IDO2, RARA, ZC3H12C, ABLIM2, MS4A7, WSB2, AXL, SHROOM3, XXYLT1, PRMT2IP, UPB1, MARCHF2, CLDN24, DNAJC25, MLPH, LRRC8D, BNIP3L, LIMD1, PARP8, PCNX1, PPARG, SEC61B, RRP12, IFNGR2, UACA, EARS2, PELP1, LHX9, ILRUN, ENPP4, SPOPL, BRD1, DPP4, TANGO6, ATG16L2, CEP68, SUMF1, ZNF365, CASS4, KLRG1, ARHGAP12, HDAC9, RAB20, TMIE, RFX3, PDE8B, ACTMAP, GRK6, HSH2D, NEURL3, A4GNT, FLVCR2, SLC38A9, NAMPT, ACKR3, TMEM217, CCN4, CDS2, NCF2, PRNP, EPN2, C1QC, FYN, DNMT1, CD86, RAB7A, PEBP4, ATXN1, APOL2, ADORA2A, TRABD2A, CATIP, SMARCE1, GPR107, MAP3K7, STON2, FLRT2, CLCN7, CCDC50, UBASH3B, IFNAR1, BCAS1, CLUL1, CRELD1, DOP1B, B4GALNT3, RASGRP3, GPR87, HLA-E, SLC18A1, ENC1, SMAP2, NBPF10, CD82, RTTN, SERPINB10, SEC22B, DAO, CLIC3, CCDC57, RCAN1, SLX9, CYP7B1, JAK1, SEMA3C, ANK2, MYOF, HS3ST3B1, SLC45A3, SLC7A7, CCDC170, TNIP3, LAMP1, RAC2, APOBEC3A_B, CELF1, RPS9, SMPDL3A, CGAS, CUX1, RPL24, RGL1, IQGAP2, GIMAP4, SAMD8, SEMA4A, ARPC2, TBC1D1, ZMIZ2, SLC9A1, ARMC2, SIGLEC14, LTBP3, MAP3K8, FMN1, DNAJC15, LGALS3, SCARA5, NSUN4, NENF, KLHL33, ARID3A, SASH1, G0S2, ENTPD1, MTF1, QSER1, ARL15, KDM1A, MBOAT1, STAMBPL1, MAEA, ADCY2, GNA12, NDUFV2, MYLK2, TNFAIP3, ARHGAP22, TMEM266, SSBP2, HUS1, GUCD1, SAMD4A, PIK3C2B, CYTH4, UBE3A, ZDHHC3, ARSG, DMXL2, S100A10, HS3ST2, STX12, KCNIP1, CORO2A, GNA15, HLA-DRB5, EPB41L1, FMNL3, CCDC12, YPEL2, ADD3, ATF3, NOS2, LTA4H, ISG20, TUBA1C, ELK3, OLIG2, IER3, ATP6V0E1, MGAT4A, DTX1, RPH3A, EEA1, IL16, SNX30, TSKU, RNF212, NUP205, MGLL, TMEM37, PRORP, LECT2, NOP58, MR1, ACVRL1, MYBPC1, ATXN7, SLC35A4, CD101, STT3B, CCDC88C, TPCN2, ARL14EP, PIK3R1, SH3TC1, NOTCH2, METAP1D, AP2M1, PKIG, NIM1K, ADA2, WDFY4, MCM3, VWF, RAB37, SLC12A3, MYO1E, MBD2, RUSC2, FBXW7, TMEM230, TKT, DCLRE1C, MARCHF1, CD81, PPP2R5E, EIF3L, FN1, SCMH1, USP34, GALNS, MLXIPL, CD48, NF1, CPEB4, RHO, SLC49A4, GMPR, FAM20A, CYSTM1, MGST1, PRKAR1B, SLC44A1, ALDH1A1, EPHB3, ATP6V0D2, CDYL, TPTE2, RAD23B, PGM2, AMD1, PLEC, EDN1, CHD7, CXCL8, FNBP1, SRGN, GALNTL5, KIFC3, MOB2, HIVEP1, CYTH1, ASH1L, PARD3B, RMP64, ATP1A1, ESM1, RASSF3, CAB39, TMEM26, SYNPO2, DSCAML1, PTGER4, GPCPD1, PNOC, TOM1, DCDC1, DSE, LEPROTL1, ATL2, TLE4, HIVEP3, CXCR4, ADAM2, POC1A, SEPTIN9, LILRB4, CCT5, RBMS1, GXYLT2, FMNL2, CASTOR1, COPG1, PRKAG2, SERPINA1, MAML2, IGF1, TBKBP1, HLA-DOA, PLA1A, CTNNBL1, IQSEC3, FHIT, ZNF496, CSF3R, RGS3, MMP8, INPP5F, UQCRB, FARS2, CARD11, EHD4, CD47, SGPP2, DENND5A, RALA, CTSB, CTPS1, SELENON, PEDS1-UBE2V1, MRRF, SERPINI1, C2orf76, DYSF, KCNE1, CNTROB, ST7, ADO, ZFHX3, SHLD1, ZBP1, PITPNC1, GDF10, AGPAT1, LAMP3, COPZ1, WNT5B, CES1, SLC2A9, XCR1, BATF2, NXPH2, LRG1, SESTD1, ITPR1, CFAP95, ANO6, SLC15A4, DUSP10, TBC1D2, CCNJL, CD68, DGCR2, IL17RA, CSF1R, DAPK2, TPD52L2, OTUD1, TUT7, LCP2, EPC1, FAR2, SOX30, ITGA6, SMCO4, PLLP, NGFR, COMMD2, ST6GAL1, PPA1, ANKRD55, SULT1B1, WDR25, MRPS23, RIN3, SLC1A2, IL1B, SSR3, EGR2, KDM2A, SMAD2, IL19, C7orf33, CDK1, CREB5, RAPGEF3, GRK5, SH3RF3, PRDM2, IKBIP, TMPRSS13, SPATS1, SDSL, FOXI2, SUN1, SORCS1, SLC29A3, RASSF5, FPR3, GLUL, SH3BP5, SLC35D4, CREB1, KCNJ16, SGSM1, ADPRH, IL37, MC4R, KDM4B, RNF121, NLRP3, SNX9, ETS1, GIMAP5, MTMR7, CLRN3, ARHGAP31, RPS7, ELL, GEM, ANKH, DENND1B, CTSZ, ZNF385D, ANKRD44, PLXNC1, FCGR2A, SIGLEC16, PITPNA, CDCA4, ATP2A3, GLG1, GIMAP1-GIMAP5, TANC2, SAMD9L, HS6ST1, NDST1, PHF10, SCIN, ITPKB, RPTN, UCN3, RP1, EFCAB5, CSGALNACT1, OAF, PLAUR, AREL1, NR1H2, TRPM1, HMGCR, EREG, DOK2, PGPEP1, CD300LB, TPT1, LILRA6, ABCA10, CRY2, TIMM23B, SEC61A2, SPRY2, SORBS3, TRIM35, TNIK, CYTIP, ACTL9, GALK2, ALDH1A2, CACNB4, KIF13A, SRXN1, SRBD1, AVPI1, BATF, SP140L, LMTK2, IKZF2, CFAP418, RTEL1, POLD1, GRK4, GSAP, CD59, SLC35B4, CHSY1, FAM168A, PIK3AP1, OR10V1, IRF5, TLR5, OR2B11, RAP1GAP2, CASP10, MAP2K6, PPCDC, GAB2, QTMAN, SYK, P2RY1, COQ10B, TRDMT1, FAM53B, NAGK, C12orf75, H3-3A, ASGR2, ARAP3, ETV6, PCSK5, NRG2, RNF34, AP3M2, CDH22, TBC1D9, CD300LF, DEK, SH2D4A, ABCA1, ANKDD1B, LRFN5, TLDC2, PAG1, GRHL1, GPAT4, IRS2, RAI1, TNFSF8, GIMAP8, MYO9B, TLNRD1, ACSL1, ZNF616, TFRC, IL26, RMC1, DPYSL2, PTPN18, MAML1, ZCCHC8, DNAH17, TTC7B, BAZ1A, BZW2, INSIG2, GET4, RASAL2, MAP3K14, PTPA, PSTPIP2, SHC3, VWA8, ATP6V1A, IL23A, COQ2, ZBTB17, ANTXR2, KPNB1, OR2T34, ZNF366, CCDC122, SERINC5, PLEKHM3, TAFA2, COLEC12, LIPC, C4orf46, STPG1, GGA1, GCSAML, ID2, CLN8, MMP2, YES1, GNA13, VPS13C, RINT1, ZHX2, CELA2A, RASSF4, C5orf58, NAA25, TMEM74, SCN1A, TRIB1, RAPGEF6, NUMA1, SEMA4F, PSMB7, NRROS, ZSCAN26, TALDO1, PFKFB3, OR9A4, PDS5A, ZNF197, MAN2A2, TNFSF4, GYPC, EMP1, FAM178B, CDK5RAP3, BAG3, FICD, TDG, OLA1, SLC25A19, SHTN1, RELT, SIRPD, CHRNA1, STRN4, PEX5L, KCNH4, PSEN1, NRP1, DTNBP1, NSMCE2, PTK2B, PDSS1, EPOP, PKDCC, REEP3, SSTR2, RBM47, ATG5, FTCDNL1, PFDN1, KLF7, LDLRAD4, OGFRL1, PACS1, TAF1B, WDR82, RAB27A, ZNF516, ABCA6, CA2, CASQ2, DARS1, PRSS41, EPHB1, RNF139, TAGLN2, BMERB1, ANPEP, EZH2, TNFRSF8, LTB4R, CLEC4G, NLK, ANK1, GSTO1, SLA, COL13A1, PILRA, LYZ, ITGB2, TMEM131, INVS, MAP3K4, SLC44A2, LIMCH1, SHB, MARF1, NINJ1, USP4, SLCO2B1, PKD1L1, BTBD19, SLC5A4, GTF2I, CD226, TTC7A, TRIM55, ZBTB7A, DIXDC1, TBC1D2B, SH3PXD2A, C2orf15, FOXO3, RHOBTB2, LPIN2, TMCC1, MECOM, MSC, MTMR3, ZNF648, TMEM8B, ACBD3, PCSK1, VOPP1, ZNF34, ZNRF2, PDCD1LG2, DENND4C, SCIMP, PRKCD, RNF144B, PIPOX, PPP6R2, IGF1R, UBE2W, PPM1L, PID1, MTAP, TMED8, EOGT, UBE2K, SDC2, TRIM69, TXNRD1, SLC7A8, IL7, USP3, CHCHD6, CD83, DNAJC25-GNG10, COX4I1, NPIPB7, C20orf203, CAMP, CDKN1A, ZC3HAV1, PTEN, SH3GL1, FHAD1, ERICH6B, CMIP, MANBAL, TET2, LMBRD1, SSPN, ARHGAP17, SGMS2, HES1, C19orf38, C9orf72, RAPGEF2, LTO1, SNX18, TXN2, PLEKHA2, IL10RA, TG, ARPP19, HRH2, AGPAT4, MX2, RSPH3, RAB12, RPS6KA2, ZC3H3, MTR, TLR4, EDEM1, SLC24A3, SLC37A3, ZMYM6, CD300E, PRUNE2, HBEGF, ZBTB20, FMOD, BCL6, CLMN, SLC24A4, PLS1, DNM2, DKK3, IRF8, POLR2K, SCARB2, LRRC74A, ARID3B, SLC45A4, FPR1, FGD6, ADORA2B, ADHFE1, SPAG1, SIRPG, RAB3D, DNASE2B, F11R, SLC37A2, SYNGAP1, IRAK2, NBPF8, SIK3, OAT, CAMK1D, ARHGAP18, PLXND1, PDZD7, KCNMA1, TACC1, ABCB9, TMEM50B, TRERF1, SH3PXD2B, ITGAX, GCNT3, TMEM144, DCAKD, MS4A4A, ACSL3, FURIN, MTCL3, LIPH, TCF7L1, IL4R, SPAG9, CNDP1, PRKCH, SPATA13, CCL26, RSPO3, CLEC1A, DRAM1, ACOT7, ADRA1D, NOC3L, CREB3L1, SNTA1, SUSD6, CD244, C11orf86, CTNNB1, NRN1, TIPE1, CHST11, WDFY1, CKAP4, GPR84, XPNPEP1, NR1D1, PNPLA1, SH2B3, SLC12A8, ITGAM, SIPA1L2, PLAT, EHD1, AIM2, IFT81, SORT1, TIMM23, NPAS2, SP110, BIN1, ATAD1, SPATC1, SAMD12, GALNT12, CTDSP2, LRRC8C, CLIC5, MMP12, ATG16L1, ZSWIM2, GLIPR2, FOXP2, HIPK3, AP5B1, PLPP3, DNAI2, DOCK2, HIVEP2, FAM193B, ACTN4, ALDH3A2, ARL8B, CTSK, PLCL1, FIG4, RAP1B, LHX4, TNS3, STX10, PCF11, OR10AD1, TMCC3, ARRB1, LAPTM5, PLCB4, ARID5B, TBX6, CDC16, CA5A, SPIDR, ARHGAP10, SYNE1, LPP, NMNAT2, MED13L, RIOK2, MAN1C1, DRAM2, STX4, PDCL3, OSBPL3, FOXO1, FSD1L, CYP26A1, AK4, VPS53, AKAP7, TUBA4B, MAFF, DYNLT4, LAMA4, ASTN2, PIK3R3, C1orf21, SGCZ, AKAP13, STK10, RAPGEF1, HTT, ARMH3, PEDS1, KCNA2, PDE4B, CTLA4, NWD1, CAPN8, YWHAZ, RNF24, TLK2, DTNB, PHACTR1, VAV1, PPT1, TSLIG1, RECK, NLRC4, SPTBN4, C9orf57, UQCC1, PHC2, SOCS2, NKX6-3, MOGAT1, CRTC1, TVP23A, VDR, RAB5C, RFX2, COTL1, DUSP1, RCOR1, TM4SF20, COL4A2, UGCG, MARK2, DMAC1, SLC7A10, NDRG1, TJP2, NHERF1, INSIG1, CLASP1, KIF14, DAB2, SUSD1, CDC14C, KNSTRN, FAM20C, SEC14L1, HRH1, ME1, KIF13B, ITGB8, STXBP2, DMC1, CLMP, SMIM35, SAMHD1, PLXNA2, MINPP1, FASLG, FAM81A, ERC1, CEP78, SLX4IP, CLEC16A, MRPL30, CTIF, STIP1, SORL1, CTBS, PODXL, KCNA3, TNS1, RBPJ, GPR132, CPM, CALHM6, PACSIN2, FGGY, USP25, LMTK1, GFRA2, CHRM3, PDZRN4, NR3C1, ITGAE, MCM5, NR1H3, TNFSF18, LAMP5, BACH1, NFATC2, PPP3R1, PER3, IRF2, NICN1, B4GALT5, TLN2, GRIN3A, SLC22A23, CDH23, DIPK2A, PRKCQ, VPS37C, STK38L, SRCAP, CBR4, GYS1, ZNF385A, RNF157, HS1BP3, SPG7, SLC31A1, CCL24, FXYD6-FXYD2, SLC9A9, TNFAIP8, KRT39, SLC25A25, INSR, IL21R, AAK1, OVOL1, NEDD9, SLC38A2, SNX20, CCDC121, RAI14, SPIN1, RAB11FIP1, CDH13, ATRNL1, CAMK2A, PLIN5, PHACTR2, FOXK1, HCK, CD38, MACROH2A1, ORM1, ZFAND3, CSF1, PICALM, ANXA5, RMI2, AGR3, SPAG6, TIFAB, KRT23, FCRL1, GADD45A, TEC, PAPSS1, CLEC7A, PNKD, BSCL2, UPK3A, STXBP6, NPC1, PPFIBP2, HHAT, MFHAS1, MFSD12, AMPD2, PRSS23, SPATS2, RNGTT, NEK10, LGALS9, UGP2, MAP3K1, GSN, MIDEAS, SSC4D, UGGT1, TUBGCP2, LIMS1, NEK6, HNRNPA3, ADAM12, UBE2E2, STAT5B, CHUK, ITPK1, RMDN2, OSM, FNDC3B, USP48, MOCS3, C17orf67, PALM2AKAP2, NID1, COL26A1, NTM, HERC1, PTGS1, RELL1, LIF, YAE1, MAP3K7CL, DAZAP1, SOCS3, OTUD4, ZP3, CPB1, PRTFDC1, MLLT1, RUFY4, IFFO2, PARD3, EML4, TRANK1, FNDC3A, NKAIN1, PDLIM4, STARD5, ZKSCAN8, SIRPA, SGK1, HPSE, B3GNT2, TBK1, LYST, GOLPH3, ARHGAP26, IL2RA, MCTP1, PLXDC2, RPL37A, PIGU, NINJ2, JMY, KGD4, EHBP1L1, HEXB, SMAD3, MMP20, HECW1, PLEKHA7, SESN2, NUP210L, HGF, EFNA5, IL22, INTS10, CD80, ADAM19, C2orf80, TBXAS1, FAM241A, MEOX1, PLIN3, ABHD2, TNC, CHRNA6, GHRH, CD93, ADAT3, TTC39A, CUL4A, JDP2, CABLES1, PRKRIP1, PELI2, TMEM100, PMP2, HMOX1, BOLA2, SERPINB9, PDE4A, TMEM92, RAP1A, TMC1, SDCCAG8, HK2, CBLB, CLPB, ASAP1, TRPS1, HPS3, HYAL1, LPAR1, EIF4G3, PLEKHO2, CD69, KBTBD8, DOCK5, IL1A, RNF182, MTA3, IFRD1, VSIR, PRKCZ, ZNF76, ABHD5, HPS5, THBS2, PCGF1, ATP11B, TNK2, RNF216, C10orf67, LRRC25, SLCO3A1, DLGAP1, GGTA1, LAT2, CUBN, ATP6V1C1, SERPINE3, LYRM7, CD44, MTFR2, ARAP1, VAMP5, MEGF9, TMEM273, PVR, SLC26A8, ARHGAP24, EPC2, MB, RHD, TMEM170B, SLC27A1, TSGA10, LRRC28, SF3B2, LIN7A, CD248, PHF12, TMSB10, HPN, PRDM10, GPR135, MARCKSL1, PLA2G5, ABHD12, CCDC88A, PTPRE, COL27A1, PTGS2, SSRP1, TUBA1A, IFNGR1, ACTR3, DUSP4, GPC6, DMAC2L, SNRPA, PLEK, GALNT1, PTCRA, RNF19B, FBH1, CCRL2, ZMYND8, TMEM40, ATG4C, MYO16, SRRM1, NAV3, MCHR1, TM4SF18, CAMKK2, PDE4DIP, CHMP4B, CYP24A1, MPP7, COBLL1, TRIO, PRLR, USP8, COL23A1, SYN2, PRKAR2A, PLEKHA5, WDR43, IPCEF1, TFEB, EYA2, NUP160, FBXW11, CFAP58, DIPK1A, CR2, CNRIP1, DPY19L3, ATP6V1G3, CD2AP, PTAFR, ADAP2, ARHGEF3, TSPAN16, ECE1, KLHL5, ZNF609, SLC45A1, ENSA, USPL1, EXOC3L4, PARP15, H3-5, GNAT2, TCN2, RIOX2, MED4, DENND2D, NR6A1, CUEDC2, ASAP2, GNL1, TCP11L2, LYAR, MICAL2, TARS1, CASP12, EGLN3, KRT36, APBB2, CYRIB, MRPL15, MME, XPO6, AKR1C4, AK2, PLB1, KLHL3, SLC43A3, KLHL6, SLC4A7, COL15A1, ABTB3, GASK1B, ARAP2, NWD2, SLC9A8, LARS2, MAST4, ZDHHC18, LENG8, MITF, GPBP1L1, JARID2, INTS7, MT1B, CD180, C2, ETS2, WHAMM, FAM220A, TCTN1, UMODL1, DUSP28, ADAM28, TMOD3, SMIM20, FAS, NOD2, SAMSN1, RNASEH2B, BLVRA, ALPL, IMMP2L, EIF3M, ADCY9, FKBP15, VMP1, DNAAF9, NAIF1, OCSTAMP, LRP1, SCARB1, STX8, AGFG1, C1GALT1, WIPF1, SIGLEC1, ADGRE3, IRGC, NSL1, PDHX, OPN3, FAM110A, CTBP2, AOAH, IFNLR1, IFNAR2, ARMC9, BCAT2, CAMK2D, TK2, TAS2R38, APBB1IP, CPQ, CCR7, TUBB4A, THEMIS2, EXTL3, MELK, PBX3, SEMA4D, MMP13, MAP3K13, CCDC146, DMXL1, SLC11A2, SRGAP2B, ACTL7B, C3orf52, ANGPTL4, PTGFRN, ASIP, FCHSD2, BIRC6, CFAP20DC, PRAG1, P2RY2, ANKRD12, SIGLEC12, C8orf74, TMEM51, AHR, MTHFR, PIEZO1, PRKCE, CCL3, GNG7, SOCS6, IL15, ITGB5, NCF4, ITCH, NFE2, PSTPIP1, PTGIR, RCSD1, CARS2, ANAPC16, ADGRV1, DEGS2, QNG1, ITPR2, KCNN4, EEPD1, MGAT5, TBX3, KCNJ15, ITPRIPL2, CD109, TYMP, CLIC4, ITM2B, FXYD6, CCL2, ATP2C1, SGIP1, IL6R, CDCA2, IREB2, TMEM123, FLT1, BBX, HVCN1, RIPK2, RUBCNL, WFDC2, CASR, TSPAN14, C2CD3, PMP22, DHRS9, TRIB2, APOL4, ARHGEF37, SUZ12, DPP9, ANP32A, TMEM138, RGS1, KIAA1755, ATP6V0A1, TTYH3, GNAQ, RAD51B, AKR1E2, C4BPA, CRIM1, CD9, PUM1, BCKDHA, GBP6, PSMG1, DUSP5, WDR49, GBE1, DCANP1, PI4K2A, HAPSTR1, ZBTB34, RALB, ANXA11, APOBEC3A, TRAPPC3, ADGRD1, CD274, SETMAR, VPS4B, SPRED2, XCL2, RXFP2, FOXP4, PTCD2, FCRLB, LATS2, SLC7A11, NCAPG2, EPB41L3, HIP1, SKI, CIAO2A, FAM110B, RNASET2, ATP2A2, GCNT2, INPP4A, ENOX1, AQP9, ATP1B1, XIRP2, HYDIN, SH2B2, PAPOLG, HACL1, S100A9, ZMYM4, SLC38A1, SLC4A10, RNF7, ADAMDEC1, TMEM243, DYRK3, MAPK13, HFE, CLDN1, BCL2L1, RPA2, RMND5A, SIRPB1, SMARCAL1, SPECC1, SLC38A12, TNFRSF1B, SVIL, UPP1, KIF16B, SERPINB13, CYSLTR2, OPA1, PLAC8, PIP5K1B, MCRIP2, MYO1G, HIPK2, SOX6, YJU2B, GRIA4, RPL3, BLM, ALDH2, COL9A2, XBP1, PARG, CD70, ZSCAN20, CAMKK1, KCTD16, GIGYF2, SUGCT, PREX1, TMEM242, ZNF217, RAB31, PPM1H, FAM222A, SLCO4A1, TCIM, WAPL, FNIP2, FAM107B, SULF2, TRIM26, ZFAND5, IGF2R, SLC14A2, SP100, MB21D2, FCHO1, CP, SP140, GLIPR1, ADTRP, ATF6, GLT1D1, SYNJ2, LY9, LDLRAD3, PGF, AKNA, CD300A, ANXA1, PCYT1A, ZNF22, SCG2, TPRG1, ZMIZ1, FCGRT, PAK1, DENND6B, ABCC1, ACER3, SLC22A4, CAV1, ABR, DNAJC7, GARNL3, COLGALT2, HECTD1, SCNN1A, C2orf42, TBC1D10A, GPBP1, FOXP1, BICRA, DHX57, CEMIP, ETV5, RTL6, TARP, MDM4, KIAA0513, OSBPL9, EXT2, ENPP2, HMGB2, UBXN11, LRRC20, SLAMF7, P2RX4, HMCES, GPX3, STARD13, BABAM2, ZNF710, INPP5D, CEBPB, AFF1, RASGRF1, CEACAM16, ANK3, CMKLR1, SPRY1, VNN2, SLC22A15, S1PR3, CHIT1, MED18, SLAMF8, MTSS1, HSD11B1, CDCP1, TSPAN3, SLC31A2, PRCP, LIPA, MAP2K5, TET3, RBBP8, KCNE3, GTF3C6, WDFY3, NLGN1, TMEM272, ALOX5AP, SLC16A10, MKLN1, ZNF551, RALGAPA2, TSPYL5, ARHGEF2, ACTN1, IQGAP1, SEC31A, DCAF5, NECTIN2, FBP1, APLP2, RAB8B, HLA-G, TDRD6, TTLL4, CDK17, LYZL2, CSF2RB, LGSN, FOXJ2, MAP3K5, LAMB3, CIDEC, REV3L, AGRP, FEZ2, CYP2A6, TOP2B, CASP7, YTHDF3, CIITA, TOM1L2, CCL22, ZFP62, BBS2, LAIR1, POLD3, ATP10B, HEMK1, SCOC, PCSK6, PLCL2, VAPA, PPARD, PLEKHM2, HDAC4, MCF2L2, MTMR12, LRRK1, CNGB1, CCR3, GLS, SLC7A5, GNS, GAS7, FNDC1, SLFN11, ATG7, UBE2J1, ANXA6, SHKBP1, NRP2, SEL1L3, FER1L5, DNAH1, IFT57, PLEKHG7, RNF19A, PPP2R3A, NCAM1, P2RY6, SH3TC2, ZSCAN12, RAB10, LIMA1, LASP1, PSPC1, SEC11A, CD1D, UTRN, ASPH, SLAMF9, DAG1, TSFM, HLA-DRB1, TMED10, BATF3, MOB1A, POLI, CCN6, N4BP1, NSUN6, FCHO2, POPDC2, JUP, RNLS, MAPKAP1, SEZ6, NDUFS3, ANXA2, VPS37B, MUSK, XYLT1, TM6SF1, C1QA, CISD2, PAPSS2, CDC42EP3, CPEB3, ZSWIM6, CELF2, NEDD4L, KHNYN, RIN2, OLFML1, FRMD3, ACOXL, BFAR, HDAC5, RPS10-NUDT3, CEACAM19, VASP, ANKRD11, KIF1B, ADCY7, NNMT, PTGES, OR5AN1, CAPZB, PGBD5, ITPKC, LILRA1, BANK1, NCK1, SLC41A2, CRADD, FLI1, ERN1, DNAJC13, VAC14, ALOX5, IL1RN, MYO7B, QPCT, GJB2, KLHDC7B, LHFPL2, B3GALNT1, MKRN1, TAGAP, MGAT1, FGD2, CHN2, PRKAR2B, GRK3, SPOCD1, CCR2, ANO5, ABCG1, PDXDC1, SPINK1, ACE, AEN, EGF, TGM3, FAM78A, PLAAT3, PTPMT1, ARMC5, MYD88, ACOT6, ERLIN1, CDKAL1, KAZN, TIAM2, FCMR, TMEM252, KLRF1, CDYL2, TNFSF13B, ERC2, EED, TMEM131L, KYNU, INTS9, ST8SIA4, CAPG, LRMDA, PTPN1, CALCRL, KIAA0408, DUSP22, IL1RAP, SGMS1, CDK5RAP2, SLC2A14, MAP3K20, SLC25A37, SH2D6, METTL9, COLQ, CLNS1A, SNX13, CLEC4E, JUNB, LPO, ARIH1, AMZ2, PELI3, DTX2, TMEM35B, SFSWAP, MAX, TNFAIP2, FRAT1, ERGIC1, SFMBT2, NOD1, LAP3, TIMP2, CREB3L2, KANK1, DENND1A, DOCK10, ELK4, SETBP1, SH2D3C, MTURN, TNFRSF21, RELCH, CISD1, LIN52, SLC25A40, ARRDC4, CXCL12, SRPK2, BANP, GRB2, SQOR, VNN1, BMF, SLC26A11, HNRNPC, XRCC4, PIK3R6, ERO1A, EPG5, P2RX7, STK24, MRPS18A, TYW1B, SYTL3, CRB2, VPS45, DGKG, DKK2, KLF1, NIBAN1, MED29, WDR75, TGFBR2, GCH1, ZNF407, WDR5, EPHB2, PDLIM7, ITGB6, CCND2, RAMP1, PLCG2, GPRIN3, SCAMP4, SIGLEC9, ODF1, AUH, BRPF3, DRGX, WDR70, BCL2A1, PTPRS, NT5DC4, TRPM3, ANGPT4, LRCH1, DNAAF1, NUDT3, DAPK1, C21orf91, DENND11, PFKFB4, TM9SF4, CARF, STAT3, GGA2, TRPV4, ACP2, UBE3C, CD1C, APIP, DPH3, CPNE4, CYREN, MPV17L, BCL11A, PIK3R5, TLR10, NFKBIA, PIGR, FKRP, FAM228B, HCRTR1, CAT, GALNT18, PPFIA2, PSMA6, KREMEN1, GLRX, EXOC4, BCL3, NSUN3, PDGFC, C5AR1, CMSS1, PGS1, ZNF595, RSRP1, HPCAL1, TREM1, NIPAL2, ATF7, S100A2, SUPT3H, SOAT1, EOMES, ADRA1B, CSTB, KCNQ1, CNIH3, SNTB1, MN1, CPED1, LFNG, ABCB11, SCN2B, SLC38A6, GLB1, ARHGAP25, ELAPOR1, PRKN, SLC25A28, TM4SF4, CPPED1, KCNK13, PEMT, POC1B, CEACAM21, PPM1M, ANKRD50, MED26, CELSR1, CEP350, FOSL2, BHLHE40, TCF7L2, ECHDC3, ELMO1, CD14, TESPA1, GDF5, SLC11A1, ZNF776, RPS6KA1, ZDHHC20, EXTL1, SLC43A1, PRND, CDKL3, NFIA, ZNF462, EPS8L3, RUVBL1, STPG4, BCAT1, BCL9L, MED8, HLX, OSBPL6, PTP4A2, THADA, NIPAL4, ZRANB1, MSX2, TGM2, GNLY, WBP1L, KDM5B, BTBD9, COL11A2, PDK4, GIMAP1, FAM120B, IQSEC1, SCTR, MYO1F, AMPD3, ADAM8, LTF, SPECC1L, MBP, PSD3, TBC1D22A, RYBP, RBM44, CCDC13, MTDH, NKD1, NSUN7, PTPN2, FARP2, CTSH, ARHGEF10L, UCK2, FAM13A, CD58, PHLDA1, RPS6KA5, SPMIP3, OR13A1, FTL, UNC79, SPHK2, SSH1, ITGAL, PIEZO2, CNIH1, KDM2B, MICAL3, CTNNBIP1, MET, DOCK4, AKAP9, PPP2R2A, GP1BA, SLC39A11, GALM, ZEB2, INSYN2B, GPR6, PXN, NCOR2, MRTFA, TM4SF5, PLEKHO1, SIL1, STX3, AHNAK, IL31RA, RAB38, NKAPD1, LGALS2, PAFAH1B2, RAB4A, FEM1C, IRF2BP2, TBC1D8, ATP1B3, COPZ2, SLC39A13, SLC43A2, CHRNA9, IHO1, SLC2A13, PAQR8, KLF4, SCG3, SMAD7, UIMC1, TMEM14A, PLD1, CYRIA, DNAJB6, UBR2, PPARGC1B, SP3, REEP1, SOBP, SLFN5, ANKRD33B, SNX29, GPX1, LRP12, CCDC93, LITAF, LBR, FOXN2, LGMN, EIF2AK4, KCNK17, ZNF718, CUEDC1, MDGA1, MED12L, TINAGL1, RFTN1, PDCD6IP, LRRK2, KLF9, RHBDD2, XRCC5, SLC6A6, LY86, SAXO6, ST3GAL4, PRKCA, RAD54B, MAF, AGO2
Column: 13072_2021_383_MOESM4_ESM.xlsx-Sheet_1-Unnamed_12
Caption: between samples of adult and paediatric origin regardless of exposure to calcitriol. There were 26,13**4**  Additional file 4. Differentially methylated VDR myeloid peaks

Genes (167): ALOX15B, PMEPA1, LRP11, ARL4C, GPR157, IL24, RGS1, HLA-DQA2, CMA1, SLC12A7, DNAJC5B, FABP3, VMO1, CACNA1H, NEUROG3, PGBD5, CD1C, IRF4, IGF2BP1, DIP2C, DCANP1, IL1R2, NOS3, LRP4, MLXIPL, ZFP57, MYO1A, P2RY14, CMKLR1, CALD1, ARHGEF10L, PPP2R2B, CEP112, MYBL1, EVPL, EPHB3, SRGAP3, COL6A1, MPEG1, DTX1, PRRT3, RAD9B, RAPGEF5, KIAA1328, COL8A2, GPRC5C, ADAMTS7, COL6A2, MFAP5, CACNA2D2, GLI3, MLF1, SERPINI1, FN1, PDZD2, TRIM47, DMPK, ADCYAP1, ARHGEF10, PDE3A, PATJ, SLC2A14, CD320, SCNM1, DMWD, EGLN3, HASPIN, RTN1, PIPOX, CLEC10A, ADAM12, LAX1, ZNF287, WDR97, ABI3BP, NUPR1, SCN4B, KAZN, NHERF2, VAV2, SLC2A11, MYOM2, MCOLN2, FAM117B, PDGFB, ADGRG1, TEX15, GGTA1, ADAMTS3, HSPA2, ADTRP, AQP11, CCND1, S1PR1, PPP1R9A, SGPP2, SOBP, IGSF22, ACER2, RYR1, PDE9A, SGIP1, KIAA1217, SYT17, CD1B, KIT, CCL13, C1QB, FZD7, SEZ6L2, RGS5, RTN4RL2, ICOSLG, ADAMTS12, SLC6A12, TRIM61, SLC12A8, ADGRA3, GNB3, UNC5B, PIGR, GFRA2, SAMD14, RARRES1, CD2, CDR2L, SERPINF1, RASAL1, PLAT, CYB561A3, DHRS3, GPR146, MLPH, IL19, ABI3, A2M, GPR150, DEPTOR, AFAP1, LILRB5, HSD11B1, MVB12B, ATP10A, FGL2, KCNK13, IL32, ADAMTS10, SLC22A17, CALB2, SAMD4A, POMC, RTKN2, TRIM45, FOLR2, PLCH1, ZNF625, FPR3, TIFAB, CES3, EBI3, TNFRSF9, IL18BP, ITGA11, TIE1, NR3C2, IL6, KIAA1614
Column: 13072_2021_383_MOESM6_ESM.xlsx-adult-Additional_File_6_-_Differentially_expressed_genes_vitamin_D_vs_no_vitamin_D
Caption: calcitriol, using a fold-change threshold of two. Amongst cells of paediatric origin, there were 1**6**  Additional file 6. Differentially expressed genes, vitamin D vs no vitamin D

Genes (127): SPINK6, MNS1, RFPL2, FSTL1, NKG7, CFB, IL2RA, NEURL2, NPR2, G0S2, ORM1, EDN1, SPACA9, ZFP3, CYP19A1, LOC391322, CORO6, FRMD3, CTH, TAS2R20, DZANK1, CA12, TLN2, USP2, PAX6, CDH5, TMEM45A, CPLX2, GTF2H2, RBP7, NUDT6, PPFIA4, ADAMTS6, CCZ1, TTC39A, CBR3, CP, FOSB, NRN1, CD248, LGI2, LRG1, LYVE1, SNX22, TTC4, ADGRB1, PDLIM4, BSCL2, PVALB, FBP1, SYTL1, DHRS9, MARCO, CDC25C, NMNAT2, TMEM266, NPAS2, MND1, ZNF165, FCGBP, SERINC4, CEACAM19, TMEM156, CDH26, MME, SYCP2, GAL3ST4, HFE, IFI44L, CARD11, CD274, DRC3, EGR1, IRS1, KL, PLAAT3, HGF, PPBP, FAM20A, ZNF485, SEPTIN1, PPP1R3G, PRKN, DRC12, EFNA3, CCL22, ANK3, CD70, ZCWPW2, CLMN, CYP3A7, UPK3B, DENND6B, DDIAS, H2AC25, HESX1, GINS3, LAIR2, ISG20, SNX7, ANKS6, METAP1D, LAMA2, CHSY3, MS4A3, LIPN, RCAN2, MMP8, ANKRD55, P2RY12, SPRN, TIPE3, PRTN3, CAMP, ASPDH, PLIN4, CABYR, CYP2U1, SPINK1, SIDT1, CEACAM8, CEACAM1, RNASE3, KCNAB3, ZNF550, HOXA1, PTPRH
Column: 13072_2021_383_MOESM6_ESM.xlsx-adult-Unnamed_2
Caption: calcitriol, using a fold-change threshold of two. Amongst cells of paediatric origin, there were 1**6**  Additional file 6. Differentially expressed genes, vitamin D vs no vitamin D

Genes (158): CSGALNACT1, TESC, F13A1, ABLIM3, JUP, MYH11, FABP3, GCOM1, CCNA1, HDC, IL18BP, ZNF433, NOS3, STEAP4, TMC4, TIMP3, S1PR1, ACSM4, RGS1, GIMAP7, NPR2, TSPAN13, ADAMTS7, IFI6, ZNF608, NYNRIN, CES3, ITGA9, TPSAB1, CCL13, COL23A1, ABCA8, TENT5C, COL24A1, CEACAM3, TBX3, IFI44L, S100Z, DOC2A, RHAG, PDE6G, LY6E, TNFSF14, PTPRN2, PDK4, IFIT1, DNAJC12, ABI3BP, TPST1, LYVE1, KALRN, FOLR2, MX1, CD1B, C1S, LGALS3BP, IFITM3, MFAP5, IFITM1, GRIK5, CMA1, WASF3, PDGFB, TAL1, WNT5B, SERPINE2, LPAR5, IFI44, GGTA1, ESAM, EPHB3, CD320, LTBP1, AURKC, NDRG2, KLF2, IFI27, PPM1N, ADGRG5, C1QB, PPP2R2B, MT2A, BSPRY, PLTP, ADGRG1, ALOX15B, GGT5, LRFN1, ISG15, ANGPT1, MT1G, CD1C, MT1E, OASL, PF4, VWCE, FAHD2B, KLF5, CBR3, SLC40A1, SELENOM, CMPK2, RBM11, ZNF709, LAX1, SPINK6, GSTM2, FEZ1, CLEC1B, NAALADL1, GNG7, FCER1A, NRG1, CD163L1, KCNN1, ADRB3, DACH1, SLC17A7, TMEM169, SKAP1, CXCL10, ARL4C, RTN1, NEUROG3, F2RL1, IL19, HBB, CORO6, COL6A2, MAP1A, AKAP19, IGFBP4, ENPP2, RYR1, MT1H, DNAI3, ADAMTS3, MANSC1, LRRC4, FOSB, CCDC30, EHD3, NID1, ZNF521, HBG2, HSPA2, MCOLN2, ADORA3, TM4SF1, ADGRL3, SERPINB2, DLL1, ABCA6, DNM1, SRGAP3, PLEKHG5, EBI3, TGFB2
Column: 13072_2021_383_MOESM6_ESM.xlsx-paediatric-DIFFERENTIALLY_EXPRESSED_GENES_IN_CELLS_OF_PAEDIATRIC_ORIGIN_-_VITD_VS_NO_VITD
Caption: calcitriol, using a fold-change threshold of two. Amongst cells of paediatric origin, there were 1**6**  Additional file 6. Differentially expressed genes, vitamin D vs no vitamin D

Genes (144): DNAJC6, CX3CR1, AGAP1, G0S2, GAL3ST4, SGPP2, LIPN, HACD2, PDPN, P2RY2, DCLK2, MATK, CRACR2A, SULT1C2, PDLIM1, ZBED6, DNAH17, ERN1, FSTL1, CP, SLC30A4, IL24, KAZN, UCHL1, CSF1, PLPP3, PPP1R9A, POMK, RND3, GPR157, EGR1, SPOCD1, IRS1, KLHDC8B, TMEM52B, CYP19A1, OLR1, TTLL7, GAS2L3, FOXP2, UBXN7, ASAP2, DDI2, ACSL1, ALDH5A1, GTF2A1, MMP10, RAD9B, ECE1, CA12, FN1, SACK1G, STON2, SPATA31H1, DDIT4L, TNFRSF9, EGR3, CAMK1G, UGCG, FFAR2, SLC7A1, MPP7, TMTC1, HES1, SARDH, CD248, FGD5, ZBTB7C, NBEAL1, ADM2, RAI14, FABP4, ITGB8, SCIN, FBP1, ANKRD33B, ABHD17C, CASKIN2, KLHL11, CCL7, ZNF626, TGFBR3, SLC27A2, PALLD, KCP, ZNF462, NPTXR, PDLIM4, SKIL, SPHK1, EDN1, ENTPD7, ALDH1L2, ECSCR, CASZ1, HAPLN4, CELSR1, FOSL2, SPOCK1, NBEA, SULF2, ORM1, AZU1, SLC22A23, NRN1, PRKAR2A, ST6GALNAC3, CAMP, SEMA3C, CLCF1, MGAT5, CTNND1, MMP8, RFPL2, ETS1, AMIGO3, TMEM156, PDGFA, BMI1, PAQR5, GOLGA7B, PNPLA1, ADAM12, EGLN3, TMED8, PXDN, CARD11, SLIT3, ERCC5, DGKH, DYRK3, GFOD1, AQP9, HIPK3, SNX29, SLX4IP, NCR3LG1, MINAR1, KCNA3, ALS2CL, TCHH, CDKN2B, FLRT2, EGR2
Column: 13072_2021_383_MOESM6_ESM.xlsx-paediatric-Unnamed_2
Caption: calcitriol, using a fold-change threshold of two. Amongst cells of paediatric origin, there were 1**6**  Additional file 6. Differentially expressed genes, vitamin D vs no vitamin D

Paper: PMC7863270 (part 2 of 3)
